Paper: PMC7355984
Gene lists read by software from the paper's tables and supplementary files (Rummagene). Names were converted to human gene symbols, whatever the organism studied; row order is not kept.

Column: jcm-09-02006.nxml--Abbreviation
Caption: upregulated and downregulated genes, their symbols, fold changes and corrected p-values are shown in **Table 2**  The 10 most significantly upregulated and 10 most significantly downregulated genes involved in muscle cells morphogenesis, structure, development and differentiationKRT19OXTRCTGFNEXNMYLKCSRP3CAV1ACTG2ATF3TMP1SOX9WNT5APDE4BIL4RHTR7COL6A3IL1BTGFBR3PTGS2EREG
Genes (22): HTR7, EREG, IL4R, ACTB, MYLK, COL6A3, GAPDH, TGFBR3, OXTR, CSRP3, PTGS2, ACTG2, SOX9, TPM1, NEXN, IL1B, CAV1, HPRT1, PDE4B, WNT5A, KRT19, ATF3

Column: jcm-09-02006.nxml--Ensembl_Accession_Number
Genes (21): PTGS2, ATF3, WNT5A, HTR7, IL4R, IL1B, ACTG2, HPRT1, MYLK, ACTB, EREG, TGFBR3, NEXN, CSRP3, PDE4B, CAV1, KRT19, COL6A3, SOX9, TPM1, GAPDH
